Gene lists read by software from the paper's tables and supplementary files (Rummagene). Names were converted to human gene symbols, whatever the organism studied; row order is not kept.

Genes (77): AGRN, ALCAM, APP, BST2, CD200, CD22, CD274, CD276, CD34, CD40, CD48, CD52, CD6, CD80, CD86, CD96, CDH1, CDH5, CHDH, CRYGC, CSPG4, EGF, ENTPD1, ERBB2, ESAM, F11R, FASLG, FLT3, FN1, GRN, HGF, ICOS, IGF1, IL16, IL17A, IL1A, IL2, IL6, KIT, KLRK1, L1CAM, LAIR1, LCK, LTA, MIF, MPZ, NAMPT, NCAM1, OSM, PDCD1LG2, PECAM1, PLAU, PROS1, PTN, PTPRC, PTPRM, PVR, SELE, SELL, SELPLG, SEMA3B, SEMA3F, SIRPA, SPP1, SULT2A1, THBS1, THY1, TNF, TNFRSF9, TNFSF10, TNFSF11, TNFSF12, TNFSF13B, VEGFA, VSIR, VTN, VWF
Column: 41536_2025_421_MOESM2_ESM.xlsx-Fig_5D_rankNet-name

Paper: PMC12219738
